Paper: PMC8780705
Gene lists read by software from the paper's tables and supplementary files (Rummagene). Names were converted to human gene symbols, whatever the organism studied; row order is not kept.

Column: 13045_2022_Article_1224.nxml--Reader_or_executor
Caption: [112], bladder cancer [114], pancreatic cancer [121] and BRCA-mutated epithelial ovarian cancers [159] (Table **3**)  Roles of ALKBH5 in drug- or radio-resistance in human malignanciesCHK1, RAD51SOX2FOXM1, NANOGCSNK2A1WIF1FZD10PDL1MCT4
Genes (7): HNRNPA2B1, METTL3, YTHDC1, YTHDC2, YTHDF1, YTHDF2, YTHDF3

Column: 13045_2022_Article_1224.nxml--Target_RNAs
Genes (5): CD274, CSNK2A1, FZD10, SOX2, WIF1
